Paper: PMC7508723
Gene lists read by software from the paper's tables and supplementary files (Rummagene). Names were converted to human gene symbols, whatever the organism studied; row order is not kept.

Column: jat-27-978.nxml--Unnamed_0
Genes (12): CTSG, HABP2, IL1A, IL6R, ITGA2, NOS2, PPARA, TEAD1, TLR4, TNF, TNFSF4, VCAM1
